Source: Rummagene, which extracts columns of genes from supplementary tables. Genes are given as human symbols even where the study used another organism, and not in the table's order.

Genes (8): EP300, HK2, LDHA, PDK1, PKM, RBM14, SLC2A1, SLC2A3
Column: 12957_2023_Article_2928.nxml--Gene
Caption: used as an internal control. The sense and anti-sense primers were listed in Table **1**  The primers used in this studySenseRBM14EP300HK2PDK1PKM2LDHAGLUT1GLUT3β-actin

Paper: PMC10105460
